Paper: PMC10522031
Source: Rummagene, which extracts columns of genes from supplementary tables. Genes are given as human symbols even where the study used another organism, and not in the table's order.

Column: pone.0291693.s002.docx-1-Target
Caption: Submitted filename: Response to Reviewers.docx  Click here for additional data file
Genes (20): ACP1, ALOX5, AR, CDC25B, CYP17A1, CYP19A1, CYP2C19, ESR1, ESR2, FABP3, FABP4, HMGCR, MAPK3, NOS2, PTPN1, PTPN11, PTPN2, PTPRF, TERT, VDR
